Paper: PMC7069002
Source: Rummagene, which extracts columns of genes from supplementary tables. Genes are given as human symbols even where the study used another organism, and not in the table's order.

Column: v1.xml-Table_1-Gene
Genes (9): BRCA1, CCNE1, TP53, PALB2, PIK3CA, BRCA2, NF1, SMAD2, PTEN
